Paper: PMC7253449
Gene lists read by software from the paper's tables and supplementary files (Rummagene). Names were converted to human gene symbols, whatever the organism studied; row order is not kept.

Column: 41467_2019_10717_MOESM2_ESM.txt--Gene
Caption: There are 296 genes that have at least **1**  Supplementary Dataset 1
Genes (296): ABCB11, ACAN, ACP5, ACSL4, ACVRL1, AFF2, AGA, AK2, ALDH18A1, ALDH3A2, ALG9, ALS2, AMPD2, AMT, ANKH, ANKRD11, ANO5, ANTXR1, APC, AR, ARHGAP31, ARID1A, ARSA, ARSB, ARX, ASH1L, ASXL1, ATM, AUTS2, AVPR2, BBS9, BIN1, BLM, BLOC1S6, BMPR2, BRAT1, BRCA1, BRPF1, BRWD3, BTK, CAPN3, CC2D1A, CCDC8, CDC6, CDH3, CDKN1C, CEP290, CEP41, CHD7, CHMP1A, CHST3, CHSY1, CLCNKB, CLMP, CLN8, CNOT3, CNTNAP1, CNTNAP2, COL11A1, COL11A2, COL3A1, COL6A3, CRB1, CREBBP, CRX, CTNNA2, CTNNB1, DCHS1, DCX, DDX11, DENND5A, DEPDC5, DHCR7, DIS3L2, DLAT, DLD, DLG3, DLG4, DLL4, DNMT3A, DNMT3B, DYNC2I1, EBP, ECEL1, EDA, EFNB1, EIF2AK3, EIF2S3, ENG, EP300, ERCC1, ERCC3, ESCO2, ETFDH, FAM20C, FAS, FBN1, FGF9, FKRP, FLCN, FMN2, FOXG1, FOXP3, FREM1, FREM2, FRMD7, FRMPD4, FZD4, FZD6, GALE, GDI1, GLI2, GLIS2, GM2A, GNAI1, GNAO1, GNPAT, GNPTAB, GPC6, GRHL3, GRIK2, GRM1, GUCY2C, HACE1, HDAC4, HIBCH, HIVEP2, HLCS, HNF1B, HNF4A, HPGD, HR, HSD17B4, HYAL1, IGF1, IGF2, IGSF1, INPP5E, INPPL1, IRF6, ITGA8, ITPR1, JAGN1, KIF7, KMT2C, LAMB1, LAMP2, LARP7, LGI4, LRAT, LRP2, LRP5, LTBP2, MBD5, MBOAT7, MCOLN1, MEF2C, MEGF8, MGAT2, MICU1, MID1, MMAA, MMAB, MMADHC, MSH2, MSX1, MYCN, MYO5A, MYO5B, NAA10, NBN, NCKAP1, NDE1, NDP, NF1, NF2, NHS, NIPBL, NKX2-5, NKX3-2, NLGN3, NMNAT1, NOG, NPC1, NR2F1, NSDHL, NUS1, OPHN1, PAH, PALB2, PAPSS2, PAX2, PAX3, PAX6, PC, PCDH19, PDHA1, PDHX, PET100, PEX11B, PEX26, PHF8, PIEZO1, PIGO, PITX1, PKD1, PLP1, POLR1D, POMGNT2, POMT2, PPT1, PREPL, PROP1, PRSS56, PSAP, PTEN, PTPN11, PUF60, PYGL, QRICH1, RAD21, RAD51, RAI1, RARB, RB1, RBM10, RERE, RET, RNASEH2B, ROBO3, ROGDI, RPS19, RPS26, RSPH1, SAMHD1, SATB2, SDHB, SETD5, SIX3, SLC24A4, SLC25A15, SLC25A20, SLC26A2, SLC52A3, SLX4, SMARCA4, SMARCAL1, SMG9, SMOC1, SOX10, SOX2, SOX5, SPRED1, ST3GAL5, STAMBP, STK11, STRA6, STS, TBC1D24, TBCE, TBCK, TBX1, TBX20, TBX3, TBX5, TCF12, TCN2, TGFB3, TGFBR2, THOC6, TIMM8A, TMEM67, TMPRSS6, TRIM32, TRIP13, TTN, TUBA1A, TUSC3, TWIST1, UBA5, UBE3B, UROS, USP27X, UVSSA, VDR, VHL, VLDLR, WT1, XIAP, ZC4H2, ZDHHC9, ZEB2, ZFYVE26, ZMPSTE24, ZMYND10, ZMYND11

Column: 41467_2019_10717_MOESM1_ESM.docx-0-gene
Caption: sequence (CDS), we assessed the frequency spectrum of uAUG-creating variants observed in gnomAD (Fig. **1a**)  Supplementary Information
Genes (34): ANKH, ASS1, CDKN2A, CFTR, CLCN1, ENG, F8, FOXP3, GCH1, GP1BB, HAMP, HBB, HFE, HNF1A, IDS, IFITM5, IRF6, KCNJ11, LDLR, MLC1, NF1, NIPBL, NR4A2, OTC, PEX7, POMC, PRKAR1A, PSMB4, SLC26A4, SLC2A1, SOX9, SPINK1, TMEM127, WFS1
